Paper: PMC7338833
Gene lists read by software from the paper's tables and supplementary files (Rummagene). Names were converted to human gene symbols, whatever the organism studied; row order is not kept.

Column: fcell-08-00514.nxml--Gene_symbol
Caption: identified, and they are divided into secretory and membrane-bound types, based on their forms (**Table 1**)  The classification of human mucin gene familySecreted mucins (gel-forming)MUC2MUC5ACMUC5BMUC6Secreted mucins (soluble)MUC7MUC8MUC9MUC19Membrane-associated mucinsMUC1MUC3AMUC3BMUC4MUC12MUC13MUC14MUC15MUC16MUC17MUC20MUC21MUC22
Genes (20): MUC3A, MUC21, MUC6, MUC15, MUC20, MUC1, MUC7, MUC3B, EMCN, MUC5AC, MUC17, MUC19, MUC4, MUC2, MUC22, MUC5B, MUC8, MUC13, MUC16, MUC12
